Paper: PMC13609435
Gene lists read by software from the paper's tables and supplementary files (Rummagene). Names were converted to human gene symbols, whatever the organism studied; row order is not kept.

Column: v1.xml-Table_1-Framework_Type_Code
Genes (5): C11orf65, FAU, FER, LTA, TCFL5
